Gene lists read by software from the paper's tables and supplementary files (Rummagene). Names were converted to human gene symbols, whatever the organism studied; row order is not kept.

Genes (6): C2 C3 C4A CNBP DMPK C5
Column: 13104_2021_Article_5466.nxml--Sample_ID; 13104_2021_5466_MOESM1_ESM.docx-0-Subject_ID
Caption: age ranged from 30 to 58 years. Participants with T2D were grouped based on HbA**1**  Read count statistics of control and T2D patientsC1C2C3C4C5DM1DM2DM3DM4DM5

Paper: PMC7868023
